Source: Rummagene, which extracts columns of genes from supplementary tables. Genes are given as human symbols even where the study used another organism, and not in the table's order.

Genes (752): DDX60 LRMDA TMEM52B LACC1 MXRA8 MAOA FGD3 ZNF76 ATP8B3 CDH23 KLHL22 NIPAL2 TSHZ1 SHFL COL1A1 UPK2 NTF4 SLC23A3 CDH4 EDN1 GPC4 IFITM10 ARHGEF37 SCN4B PLGLB1 CASP14 DDO FSCN2 ZNF667 SPTB TAP1 CFP TCIRG1 GGN SAA2-SAA4 RAPGEF3 ANGPTL6 CYP2D6 P2RY6 DNM1 TNFRSF8 SLC9A2 KANK3 DRC3 DRC12 PLA2G4C ZPLD1 DUOX1 MAMDC4 RNF222 LTB4R2 TMEM253 ADAM28 PLA2G6 SULT1B1 TRPV3 LCAT SLC8A2 HLA-B DTX3L PLAG1 NEFL KCND1 ROS1 HLA-DQA1 SLC14A1 TLR3 RHOBTB1 SCEL RHEX TNFAIP2 SAA4 ADRA2C EOMES ZSWIM4 CFAP100 ASIC3 IDUA P2RY11 SBF2 NPIPB7 B2M LARS2 ADM5 WFDC2 PLCH2 SPATA18 KRT6C TUBB4A DPYSL4 TNFSF10 SPIRE2 HEG1 MUC2 TOGARAM2 ID4 RIPOR3 AQP3 LDLRAD2 ABCA12 SLPI ICAM4 DUSP1 NPIPB4 ACSL5 KISS1 LGALS9 BBOX1 SERHL2 SMAD6 CLPB MFAP2 COXFA4L3 TSLP SLC1A3 OAS1 UQCC3 RAB6B IRF9 LMOD1 ZNF546 MAB21L4 PDGFC HLA-DMB CYP24A1 F12 SP110 TBC1D3B SLC25A34 TP53INP1 PDZK1 TMPRSS3 AP3B2 AMN AMH DYSF SIDT1 PLA2R1 TAGLN3 VTCN1 DHX58 KPLCE APOL4 DOC2A GRIN3B IL36RN NPIPB3 ALPK3 ZNF750 RNF207 WSCD1 PRKCQ TMEM132E C1RL PPARG MAF ASS1 CD34 ECHDC2 HES7 CCL2 FBLN2 CYP4F2 TRIM38 PLXNA4 IRF7 RPE65 ISG15 PRSS27 KRT14 CEACAM19 CLMB GBP1 LYRM7 DNAH1 HLA-F CRTAC1 MT-ND1 ADD2 AZGP1 GRM2 CYP4F12 CNIH2 HLA-DQB2 PLAAT2 GNG3 CCDC39 CSRP1 SAMD5 MUC1 KIF6 TRIM69 NRG2 UPP1 SCG5 HSPA6 TTYH1 C5AR2 KRTCAP3 DUOXA2 CEL TNC AKR1C1 SYTL2 ZNF778 XPR1 CHRDL1 DZANK1 CYP4F3 VPS13A SLC27A5 CDH16 CCDC71L CEMIP BHLHA15 PAQR7 ANG PTCH2 BTBD19 STAT2 STEAP4 KCNJ14 EEFSEC UCN PLIN5 SCN3B FTL RBP1 KRT15 ADAMTS7 ACBD5 DOCK3 PMEPA1 RIGI SPDYE16 RASSF10 ITGB6 FGF22 ACP4 SERPINB2 SCX NNAT CLIP3 C1R C4A CTSV HERC5 SERPING1 TM4SF1 FBLN7 CHI3L2 HLA-DOA SLC39A2 KHDC1L EDAR FGD2 HELZ2 NQO1 CEACAM1 CMPK2 PARP14 SPARC EGR2 MAFA ULBP3 LRRN4CL TENT5A A2ML1 RTP4 BMP2 ITGA7 IFIT1 FBXO32 HLA-C ASPA OAS3 RETSAT MX2 DHRS2 FAAH HAT1 TTC21A KRT1 LCN15 KCNIP3 ETV7 TMT1A ABCA10 CTAGE4 FGFR3 TDRD7 DNER AMIGO3 TEKT4 ID2 FCRL5 C4B KLHL6 FBXW12 PCSK5 OAS2 THBS3 MMP9 GRIP2 KRT13 LTB LYNX1 AGR2 COL12A1 FOLR3 BCAS3 C20orf144 AOX1 KLK5 DUOX2 AVIL OTUD7A OLR1 GPSM3 KIAA1217 TMEM88 INPP5D ABCC3 ITIH4 PCDH7 LHX6 SPRR2A BRME1 STRADB LMNTD2 GGT6 SCGB3A2 IFNE CHRNB4 KDM5B COL11A2 ABCA7 NCOA7 WNK4 SYCE2 SERPINB13 HOXB9 UBA7 RHBDL3 PTN CPA4 PRRT2 SERPINB3 KRT16 PCDH18 ASTN2 PLAAT4 GBP5 GPNMB SEMA5B S100A8 USP6 MGLL BST2 VAV3 ATG9B BTC PARP10 G0S2 ATP8B4 IL36G GBP2 RPL36A-HNRNPH2 NME1-NME2 IFI35 ACTR3C PABPC1L CTSB IFITM1 TRPV1 IFIH1 MTMR8 UPK3BL1 SLC7A7 BCAM PNCK CATSPERQ LOXL4 PROM2 SERPINA3 NEURL3 CD7 KRT4 TRIM22 PLAT APLP1 TNFRSF19 CPE NOS2 INSYN2B HOXC5 SYNE2 C1S SLC15A3 SRMS KCNMA1 EPPK1 PPP1R3C IGDCC4 POPDC3 S1PR1 MARCHF4 HLA-DMA HLX C3 C5AR1 ACAP3 PLIN4 GABRE CGB7 CHRNA10 ATXN7L2 FYB1 GBP4 LBH TUBB2B KLHDC9 GPD1 DDX60L CCDC144A FAS SUGCT PRELP ETFBKMT ZNF608 MYLK2 ZNFX1 SLC9A3 SORCS2 KRT6B GRIK5 FBXO39 SAMHD1 EGR4 SPRR3 ADAMTSL4 PDGFD NOS3 PRSS22 MYO15B CDK3 SERPINB4 NAIP SLC16A14 PARP9 ANXA6 OASL SPRN AADAC PLXDC2 SCUBE3 ENO3 TIMP4 SLC28A3 DUSP6 SLC6A2 ARHGEF6 ANKRD34A PARP12 IFI44 YJEFN3 CATSPERG ADORA2A STAC ZBP1 CXCL8 IL3RA TRNP1 GBP3 FAP C2orf81 APOL6 FBLN1 HGFAC CCL5 GHR EMP3 MX1 MLLT11 FAM184A TNR PEG10 GPR37 FOXD4L1 MUC5AC CD74 LTBP2 MAPK15 CYB5R2 JSRP1 IVNS1ABP MMP3 SSC5D CPQ HLA-DRB5 TBC1D30 TTLL3 KRT81 PAX8 TRIM5 SORBS2 LRRC56 PLSCR1 MYCN EPSTI1 PLXDC1 SCNN1A CCND2 S100A7A RNF213 CARD9 S100A12 NPIPB5 PGLYRP4 ATG16L2 SDK1 EXOC3L1 GPR35 IL21R ALS2CL IFIT3 DIO2 AKR1C2 SMPD3 ITGB2 ID1 TAS1R3 C2orf92 ZNF22 TNFSF14 CFB HOXC8 DLX6 XAF1 AMZ1 STARD5 FLRT1 HMGA2 CACNG8 DENND5B SLC17A7 FAT2 RUFY4 CCDC24 ZGLP1 HLA-DRA LGALS9B CEACAM5 WFIKKN1 ADAMTS1 LCK TBC1D10C MDGA1 MXRA5 HMGA1 EPS8L1 GRAMD2A DCBLD1 BLNK LYPD1 SULF2 PLEKHB1 PI3 FOS ZNF528 GNG13 TGFB2 RDH10 NCF4 CSAD FOSB SPRR1B SUN2 AOC1 ANKRD2 MMP13 KMO OLFM4 L3MBTL3 BOLA3 SLFNL1 ST6GALNAC2 CUL9 IFI44L PADI1 ZNF547 C19orf33 RGS12 KIF1A CHST13 HSH2D PAQR6 PLEKHG6 COL8A1 TMT1B PMFBP1 RSAD2 BCL2L2-PABPN1 LRG1 ADAP2 LRRC55 RASGRP3 PHF11 HOXD1 PLCXD2 KIAA1755 COQ3 NEDD9 IGFBP3 PLEKHA7 DRD4 POU5F1 ISG20 TGM2 ALDH3B2 ANK1 ACOXL SRPK3 TMEM59L TYMP TRIM66 TSSK4 BIRC7 MT2A C3orf62 CILP2 SMTNL1 HSPG2 TMOD4 CTSF KRT23 STAT1 IFI27 FAT3 NTN1 LCP1 PRAC1 CCN2 MAPK8IP2 HLA-DRB1 TMEM190 MT1E CHADL NHLH2 ANKRD29 DISP3 REC8 PRODH SAMD9 SLC25A45 PDZK1IP1 TCHHL1 KRT6A C4orf33 SP140L S100A7 C15orf62 HKDC1 LCN2 SCNN1D PROS1 ADSS1 MYH16 NLRC5 IL18BP SEMA3C MC1R SNED1 MUC16 TLDC2 ELMOD1 STRA6 SIPA1 KRT33B MEGF6 SUSD2 NT5E AXL CIMAP1B BEX5 ZNF837 PTHLH TCAP PLEKHA4 IVL SPON1 RHBDL1 TNS3 LAMB2 GSDMC IFIT5 SCART1 SPTBN5 MMP7 USP18 SAMD9L RASIP1 TNFRSF11B VWCE CLCA2 S100A9 LAMP3 CYP2E1 TRPV6 SLC12A4 EGR1 SHISAL2A HERC6 RNF152 TRIM21 MEFV CLDN15 ZNF341 SERTAD4 FRMPD2 DHRS3 TAS2R4 APOL1 SYT8 CPT1B COL5A1 ZDHHC11 PAN2 TNNT2 BCO2 BATF2 TGM5 SGPP2 IFI6 CALML6 IKZF3 CXCL10 EGR3 GOLGA6L4 ADAMTSL1 PLA2G4E UTRN AIPL1 PDZD2 GFRA3 TNFRSF13C SSR3 ANKK1 MMP11 SLAIN1 P2RY8 IL16
Column: pnas.2508297122.sd10.xlsx-DEGS_Only-geneID

Genes (2171): ZFP69B ZYX KCP TNFRSF10B AIRIM PAPPA NFKBIA UTP14A DEGS2 LRAT SPEF2 PWP2 DUSP1 TNFRSF13C AMER1 KIF6 CDHR1 CAPRIN2 SMARCA2 CSAD BYSL GLIPR1 KCNH2 GNL3 IMP4 BAIAP3 F12 ZNF324 ACP3 FGF18 WNT10B BTN3A1 DHCR24 INVS EFCAB8 NOPCHAP1 VMAC NUCKS1 GGT6 ATG16L2 RIMS3 C1orf210 LSS SLC26A1 CCDC146 ALDH1A3 ZNF76 IL1A ERICH5 CAPS MSS51 IL11RA SENP7 KLF16 GRPEL2 CTBP2 BEND3 SESN1 CCND1 DAPP1 PHF23 GATM CDC42EP2 C11orf96 NPPA IRF9 RWDD2A LRRC59 PANX2 NPR3 GOLPH3L RCL1 PAQR9 BMF XDH VPS37B PSAPL1 EEIG2 OLFML2A ZNF660 SCG5 ARC HMGCL FJX1 PACSIN1 BMP2 MAOA TTLL7 HS3ST1 N4BP2L1 ACADS SHB MCL1 PAK1IP1 KDM7A RRP7A SYT15 DDX20 ZFP14 DDX31 MYPN ALPP MON1A C12orf76 CC2D2B UPK3B URB2 SLC6A9 MICAL2 GRTP1 NAMPT LIPT2 DIXDC1 SENP8 GAS2L3 GREM1 MAP7D1 SCUBE3 RASSF2 UBA7 DNAJC25 TMEM94 TMEM187 DBP PRODH CRYL1 SV2A EIF5A2 CCNJ CDK19 PRKACB GNPNAT1 GDF15 AUNIP HDAC9 UFL1 ST8SIA1 SERPINB10 NFIL3 MRAS KBTBD8 PAMR1 ZNF296 TNFAIP3 PPM1E CEP70 CTU1 FGF23 ZC3H12A C6orf141 SAMD11 TTC14 RPS17 PIGB APAF1 SPIDR ITPRID2 S100A2 MAGEE1 CNPY4 TLCD2 PTX3 PBX1 TLE3 UTP23 FKBP4 MTUS2 KLHL3 TECPR2 CXorf49B SUOX HAS3 RGS11 ANK1 SERPINF2 EBF1 CHIC2 TMEM200A SLC39A2 PIF1 HPDL ALPG GFOD1 SLC24A1 GJB2 CHRM3 KRI1 KRTAP2-3 SNAPC4 IFITM10 METTL2B CSMD2 WNK4 HGSNAT GBX2 THSD7B TTC12 RELN ZNF48 PMAIP1 C11orf71 SEMA3D DYNC2LI1 ZIC4 HSPE1-MOB4 ZYG11B STRADA RNF6 LRRC8E OGFOD1 PPAN-P2RY11 SERPINB8 PCLO RIBC1 PDLIM3 LAD1 SAT1 MSX1 WASHC2C PLD6 ARRDC2 PLEKHG5 NPY4R PECR TXLNG TBX6 B4GAT1 ZFP36 NRM TCEA3 TMEM145 POLR3D NDC80 MARCHF2 FUT6 BICD1 FAM241A GAR1 LYAR POLR1G ZMYND10 ROBO4 APOBEC3A HK2 CIT SIM2 KLF6 MAPRE3 GPATCH4 ZNF697 KCTD15 APOBEC3F MANSC1 GNG4 FNDC11 THAP8 ZNF394 ZNF551 TIMM23B SCN4B HBEGF MCF2L TRAF1 ZNF362 TNFRSF8 SEMA4F CLUH DLX4 CEP126 UTP18 TRIM36 AGO2 MADCAM1 DCUN1D5 GNG7 ABCG2 AMTN ARL14 IRAK2 SRSF7 EPHA10 CYRIA DUSP7 ADGRL3 RPIA KCNK1 CCDC163 EPB41 NME1-NME2 IRS2 UBIAD1 SACK1A SLC29A3 ARRDC4 RGS20 PES1 PDSS2 OLFM4 MMP9 PNPLA3 HEPHL1 ABCC6 SCO2 NFE2L3 CYCS YRDC TMEM139 THYN1 NOP2 TMEM255A NKD2 SSC5D TRIML2 LURAP1L ANXA9 KIAA0319 SDC4 GSPT1 HOXA6 OAZ3 ATP2A3 PEX11G ALDH6A1 AATF DCST1 IL10RB PRR5 PVR IZUMO4 MXD4 CCNG1 LDHD FBXO30 LNX1 RASL11B GABRA3 CABYR APH1B SLC16A13 GATA6 STAG3 DDR2 SLC38A2 FZD9 FBN1 ZNF239 PTGES MCCC1 CAMK2N1 ELL2 ZFP42 NLGN1 TAGLN3 NFE2L2 CCDC191 ZSCAN31 GFPT2 FAM168A MIDN CLCA2 PALMD KISS1 SAA4 TENT5C GRIK5 MST1R RBL2 POU3F1 EPOP FLNC CCDC30 TLX1 ELL TSGA10 TNK1 NPTXR WWC1 LTK ZNF800 NLRP10 SNCG SACS ETV4 GPT FBXL8 CLCN3 SLC16A5 EIF5 PRR29 SBDS SYNC CD27 TFB2M R3HDM2 BTBD19 MTMR4 PPAT ATOSA RUMY2 ACSL1 COG6 SNAI1 LDLRAD3 PLEKHB1 TRMT2B DNM3 ACBD4 DDIT3 PLAU MTPAP ERV3-1 CXCL3 AMMECR1L DCBLD2 PPTC7 SETD6 MMP17 SELPLG PRNP SLC25A23 SPRED1 ELAPOR2 IL17D AREG SPATA6 CYB5D2 HOXC13 NINL HOXC6 MAP2K3 SUSD2 PCDH12 SYT5 FOSL1 EOMES PDSS1 SLC6A20 FOXL1 DNAJC22 RGS5 ARSA ECE2 HSPA6 TFPI2 CDK5 RIOK2 ARL6IP5 MRTO4 CDH23 RAB26 CXCL5 RMDN2 EPGN DLX2 CACNG4 DSEL ENO3 SIAH2 EIF2S2 ATM MORN1 MYO15B NRP2 HLCS MYO1B GPC6 FOXN1 NREP MAPDA HMCN1 SKIDA1 ZBTB8B G0S2 BTN3A3 ATG4C SPRR3 SCARA3 ELP4 KIAA0040 FLI1 SRFBP1 APOL2 ARHGAP4 EDNRA PPP1R15B MLXIPL TTC13 VGF KYAT1 CENPF IL11 SLC2A12 POLR1B ARHGEF25 C1orf116 MSH5 DKK1 PHYHIP RPS10 SPTLC3 PCDHGB6 HEXD NAP1L2 CYS1 UTP3 TMPRSS5 SLC9B2 A2ML1 TNFRSF21 NSUN7 SCD CAVIN4 OSR1 IL6 KLF5 TMEM117 CXCL1 TMEM144 MTHFR KIF4A FREM2 GRAMD1B CD44 FGD3 CHAC1 NCSTN TXNRD1 PSG1 H2BC18 HAPSTR1 CTPS1 PPP1R15A ANLN DRAM1 SYCE1L PAPLN ZNF329 TBXA2R CAMK1G IER5L TUBB2A LEPR RABL2A COA7 SYNE2 PEX11B BRIX1 KRT34 ADGRE2 CSNK1E PCOLCE FOXO6 SNX9 PLEKHO2 SYNE4 GLT8D2 ETS2 NCAM1 TMSB4Y KANK4 CFAP44 CRYZ OSCP1 CCDC92 SMAD9 TMEFF1 NRIP1 HIVEP1 ERAP2 GLMP BBS1 TCN2 C14orf132 HMGA2 CHAD STAMBPL1 ADD3 PIR DMBX1 BCAS3 CBX7 OVOL1 KRT23 BCL2 NIPSNAP1 CCDC18 TRIM38 PDE9A GALNT11 GADD45A CEP44 NALF1 ZNG1F DUSP8 TMEM201 EIF4EBP1 BCL6 RTP4 BBOF1 TOP1 TSC22D1 ZNF202 BLTP1 NPNT ZNF25 TASOR2 CDH4 TSPOAP1 LYPD1 FOXO4 PTPRS IDNK KLHL27 ID1 KCTD11 EGR4 FBN3 KCNMA1 TEX14 IL20 TEKT4 RNF126 IL1R2 TMEM40 GAA NKX3-1 NSUN2 EGR2 CNTRL DENND6B CCDC89 TUBB2B PSG5 NIP7 MTHFD2 ARID3B NFKBIB PDLIM2 VILL CYP2W1 LRTM1 WFIKKN1 BAIAP2L2 PCDH17 VWDE CIART TNXB C4orf33 BATF3 RGS16 KRTAP3-2 LPIN3 PLCD1 ANKRD20A1 YPEL3 HCN3 ACTBL2 SMIM13 SCN1B PDGFRL HRK DPYSL2 MAFB KCNMB4 NAV3 RHD TTLL3 GJB5 SRGAP3 IDH1 LMBRD2 BTD RNF39 FANCD2 FAM149B1 WDR12 ZDHHC1 PDCD1LG2 PROS1 ZNF121 SIK1 CYP2D6 AVIL NCOA2 METAP1D METTL1 TMEM45B NRARP ZNF404 EIF5AL1 CASTOR2 FCGBP BIRC3 IL24 SERPINE1 CTDSPL HSD17B2 PHLDB1 HRH1 NRG1 BACH1 CITED4 PLD2 URB1 MKRN2OS IL36R PPAN SEC31B FBXL17 H1-4 EIF2S1 RHOBTB3 EHD1 NAF1 AEN PCYOX1 TBX21 SORL1 ZSWIM4 CHAC2 BTN3A2 TMEM88 IQGAP3 NEURL3 AOC1 FIGN ASNS SLC46A3 BCKDHB HMGA1 TNFRSF25 TBC1D5 TUBA4A ZNF146 C20orf96 FLVCR2 GAL PTRH2 FEM1C FZD2 ACCS EFR3B SLC25A27 RNF144A TSC1 PCDH18 SPRR1B RCN3 REEP2 PBXIP1 ASIC3 KRT6C SMO NT5E SLC20A1 PTPRE YAF2 KRT15 IL1RN ZKSCAN3 CASP9 LIF KLHL21 CKAP2 SLC13A4 SLC25A37 FBXO45 EDIL3 NOG PLSCR4 IL22RA1 ABCA3 CDC42BPG ENOSF1 GADD45B NOC3L ZNF460 SIX4 MAFK LETM2 NGEF GRIN2A DUOX1 RND3 SMKR1 IL4R ATP6V1B1 EIF1 RTL8B LRRC23 DUSP2 MYLK SCEL FOXN2 RRP1 ORAI3 ATF6B ADRB2 MAP3K9 PDE6D RPL22L1 ANKRD23 ALPK1 DHX33 NEFM TOE1 FAABTP VEGFC SCIMP HPCAL1 WDR74 RRN3 FOXRED2 CENPI CLDN4 BGN TMEM221 CTSF ING4 SGO2 MAPK15 BAMBI GJB3 DEPDC1 KLF10 POU2AF3 DPPA4 KRT14 PCDH10 ADM GSTM4 NPPC MMP3 SOX8 UCK2 CHST11 DHRS1 ADGRE5 DGKD BKGD KLF2 WDR3 NTSR1 SGK1 INPP1 MEIS2 MAK16 KIF17 ZXDB PLEKHG3 TOMM40 SMPDL3A ANKRD35 KRT1 PIK3IP1 CD83 PDK3 MTAP TTC28 EVI5L ALDH1L1 PPFIA4 DNMT3L MT1X PRDM1 NMD3 RBM43 PIK3C2B NEDD4L ALOX5 GADD45G NFATC2 GJB4 DNASE1L1 LOXL4 RGS2 IER2 ENPP5 PTPRZ1 SURF6 PPIF FAM167A MXD3 VAMP5 MMAB SLC35F2 GTF2IRD2B PRRX2 FPGT ATF3 UBALD1 COL4A4 IFFO2 NUFIP2 PLEC ZNF821 MED12 ANGPT1 CAVIN2 FN3K DPF3 EXOSC4 SOX2 TGFB3 LRRC8C DNAJC2 PARPBP FOXA2 PAIP2B CDC42EP1 ICAM4 CRCT1 MPPED2 CDKN2AIP SEMA3B EID3 BAZ1A PFDN2 ZSCAN23 SLC35E4 ZNF598 PSG6 CCL20 PADI1 CD99L2 STOX2 FAM114A1 IER3 CLCC1 MSC WNT4 REEP6 SLC25A42 H3C14 RASL11A ASB16 NR4A3 C11orf91 APBA1 TRAF4 FUT2 AXIN1 PHC2 ADAMTS6 SECTM1 CLN3 OSBPL7 MYC GP1BA ZNF467 ABHD4 CLTRN RNASE4 ZNF630 DNAH1 USH1C SLC30A1 SEPTIN4 CRYAB ST6GALNAC2 BDH2 NUSAP1 ZC3H12C SINHCAF POLR3GL MYD88 NGF MVD DTX4 HSPB8 FSTL3 ASPM TMEM265 ZNF574 TLNRD1 TNS4 DCAKD MRPS17 F2RL1 NXPH3 VIT IFRD1 MKS1 SPATA7 ATOH8 RASA4 AKIRIN1 VANGL2 IL32 ICAM2 GPAT3 SRM RNF138 PDGFD ADAMTS13 CXCL8 KLHDC7A ZBED2 COQ8B LRATD2 ETS1 MAB21L1 MINDY1 MAB21L4 IFT57 TIPE1 MVK SACK1G ARHGDIG BHLHE40 GALC PRRG2 USP49 DDIT4 ZBTB24 ZNF567 SEMA6C ALDH3A1 C2CD4A NMRK1 NOTCH3 EFNB1 PLCB1 TMEM143 RIOX2 SERPINB5 P2RY11 SELENOP VTCN1 TRIM47 CTH CXCL2 CYP27B1 BTG2 MDFI CARD10 HMCN2 POP7 DRC9 SLCO4A1 AHR GIPR TMEM107 ARHGEF9 SFRP1 CCDC171 AS3MT SLC17A5 ATP6V0E2 RPP40 USP30 SIDT2 PLPP4 CHADL ANKRD37 ARMC2 RNFT2 PARD6B LRRC8A GEM P2RX5 SMIM14 RASSF10 USP43 GSTZ1 KIAA1755 AMIGO2 HSFX1 IRF1 SEMA6A AIMP2 BTN2A2 HSD17B7 MGAT3 ACSF2 MAP2K6 CST6 ARHGEF37 SHISAL1 PAQR5 ARHGAP19 AOC2 CAPN15 RDH5 CSF2 DPP4 MEGF8 MYADM SPRY2 TMT1A GSDMB NUCLEOLIN PNO1 KCNK15 PLAT PREPL RCSD1 BEND4 SFN GEMIN4 TNFRSF9 CGAS EVA1C EEF2KMT YPEL1 FRMPD1 VAMP1 KIF20A SLC28A3 SPTSSB KLC4 STC2 GNB3 SPAG8 SKAP2 SERPINB1 SOX13 SCUBE1 MYCN PSG7 ZNF281 ZNF485 RGL3 ANO8 TIMM8A NOVA1 C1orf21 SIRT1 PODNL1 CCDC3 FOCAD TTC39B RNF223 TG SLC27A1 BCL11B MGLL ALAD AGBL5 CAPN2 IFT172 AHCTF1 CCN1 DIS3 TIMM17A HPGD CSF3 AGR2 C11orf52 TLN2 RNF125 MXRA5 TRIM69 EIF3J MIMS1 ZNF75D IRF2BPL SYT11 PRMT2IP TNF MTHFD1L KYAT3 SPIN3 OSBP2 TMEM108 NHLRC3 NR1D1 SLC25A32 GNL2 KCNIP2 SEMA6D MTERF2 GNA15 NEURL1 KREMEN1 CPEB3 CENPE CARS1 GPC2 TSR1 WNT11 PLXDC2 TUBE1 PLB1 NIPAL4 PIGZ BCAR3 TGM2 IFI16 FAM229A AURKA BUB1 DKC1 ARHGEF39 EME1 RSL24D1 ALDH3B1 DNAAF3 EHF GPRC5A UBASH3B KIAA0319L OAF IFT80 C3orf18 ENC1 TCOF1 SLC52A3 PKD1L2 FSCN1 INPP4A PCDHGA7 CYP4F12 CHN2 TRPV1 TTC22 DLGAP5 SPOCK2 CCDC85B CYB561A3 PLAUR SERAC1 EXOC4 IGSF5 TTC31 P2RX6 FAM227A COL5A1 HCAR1 TNFSF10 GDPD3 FAXDC2 CYP27A1 NTMT1 NIPSNAP3A KIF21B CBLN2 MPPE1 HAGH PROC FST GLIS3 HLX RHOF ODC1 SH3PXD2A LAMA3 PEX6 APOOL JAG1 FRAS1 SEMA5A CNBP KDSR GPR68 SLC25A33 ZNF488 DUSP6 F3 KTI12 POLR1E UAP1 CEBPD DHRS4L2 ZNF789 ALG10B PLIN5 DPH2 PLEKHF1 ARHGAP11B CLYBL LRRC7 GBGT1 IRS1 ZC4H2 DHX34 PDCD11 MAP1A AIPL1 DEPDC4 CDKN2C NOSTRIN IRAK4 RRP9 CREB5 ITGA2 SYNE1 DDX10 ALDH5A1 NUDT19 KLF7 STEAP1 MTRR EFHD1 BNC1 SCGB3A2 TNIP1 TRIM8 CLCF1 ARPIN DNAJC28 CLEC2D STRADB SOCS3 ROBO1 PEX2 GEMIN8 ZBTB21 SLC2A10 TIPARP HOXB9 RAB5B GKAP1 FABP5 SNPH ZNF787 RIPK2 YARS1 NFKB1 PPM1H DCST2 MAFF ANK3 ZNF563 CYP4F3 NTF3 KDM6B TOP2A CCDC86 PLK2 GOLGA8J LCE3D IFTAP FBN2 RAB9B DDX21 FOXD1 D2HGDH HEY2 H6PD TUFT1 IMPA2 ASPG CPPED1 GPAT2 ZNF35 EMP3 BCAR1 CACNA1G HAAO TAF4B LAMC2 ZNF554 EHHADH SORBS2 PRRT1 SLC19A1 MRPL32 ELMOD2 SLC15A2 FXYD6 HIC1 TRIQK C11orf68 RHOV MMP10 RPF2 WIPF3 SPRR2D TRMT61A TM7SF2 CPAMD8 PRR11 TNFAIP2 PRMT3 C11orf24 LRCH2 AADAC PPP4R4 LENG9 CALCOCO1 TMPRSS15 ZBTB10 LY6D LAT ABCA7 FAM89A MTRF1 ZPR1 GOLGA7B RAET1L CCDC71L DOCK8 GRAMD2A MATN2 TRMT9B RRP15 ZNF28 PLEK2 ARSJ CASTOR1 AK9 TRMT1 PLEKHA6 DMRT2 SPDYE16 MEF2D NAP1L3 HDAC6 BIVM H2BC26 SLC44A2 KLHL22 HOXC10 NET1 ZNF639 PCDHGA10 KRT16 AGPAT1 ARHGEF2 SLC7A11 COL4A5 GRPEL1 E2F3 PTGS2 ATG9B AKIRIN2 RHOB KIF1A RWDD3 REEP1 KLHDC8B CLEC2B TMEM33 CCNB2 IGFL1 DDX56 FAM20C ZNF483 CSTPP1 FIG4 SEMA7A TMT1B MTMR11 PNP DUSP14 ALPK3 AKAP5 KCNJ12 EBNA1BP2 SORT1 KLF4 PUM3 STX1A KRTAP1-5 THSD1 TNFRSF12A PLK3 KRTAP3-1 SSH1 SOCS6 SRXN1 KLF3 HAUS4 STK10 DUS3L PHF7 DCTPP1 SRPRB OBSL1 GPR141 P2RX4 SMAD6 MAST4 STAT2 SLC25A19 ADAD2 MRPL36 RRP8 CCDC59 N4BP3 ADAMTS10 ERRFI1 SYTL3 EMP1 POF1B TRPV6 RRP12 FERMT3 KRT6B FAM78A SIRT5 TRIM45 LXN CTPS2 ZNF593 CCNA1 PALM2AKAP2 NXT1 DNAL4 CHD7 RSL1D1 NEDD9 TMPRSS3 VEGFA NYNRIN CMYA5 GGT7 UFSP1 RNASEL KAT2B CPLX1 TRMT10C NLE1 NIFK SCX MACIR SPACA9 KLHDC7B SNAI2 TP53RK TIPIN ABL2 ZNF599 TNFSF18 THBD UTRN BIK ATP8A1 SLC7A6 RRAD EIF4A1 PPP2R2A EHD4 IFI27L1 USP36 FHL2 ZMYND19 IL1B SH2D3C NUP153 STKLD1 LDLRAD2 GTPBP4 CDV3 C3orf80 UTP15 USP51 ABCF2 DUSP4 ENGASE NDRG3 LY6K STON1 TGIF1 NOCT SNU13 MCOLN3 OTUD7A DET1 DUSP16 ADM2 SMIM19 TECPR1 SLC9A3 ZNF117 WDR19 TTC23 HS3ST2 GABBR2 LRRC4 SCGB2B2 ATP9A BACH2 SLC4A7 NFKBIZ ID3 CYBRD1 GTSE1 WT1 C3orf52 COXFA4L3 EDN2 CRISPLD1 NKX1-2 ATF7IP2 TMED6 GPRASP2 PUS1 CCDC28A KIAA1549L GFRA1 ECHDC2 RETREG1 PABPC4L PDZD7 JCAD PCSK9 MEGF6 MCTS2 SNX10 MYO1G COL5A3 HS3ST3B1 KAT14 GNRH1 PSG4 ITGA7 CYP26A1 SPHK1 HOGA1 LONRF3 ITFG1 SDR16C5 NUDT13 AGO4 GAS1 APOL1 CLSTN2 MBD5 SCRN2 JUNB TAF1A SLC9A2 CIMIP2C SDHAF4 GPR137C HAS2 UCP2 ABTB2 PHYHIPL CBARP ZNHIT6 TRAF3 RNASE7 CDH10 ATAD3B CEBPG PITPNM3 CDC25A HIVEP2 TGFA OSMR KLRD1 ALKBH2 NDUFAF4 FCMR KCNQ4 ACACB PGAP3 TMEM91 NEURL1B TJP3 S100A3 SPRR1A CDCA3 CCNG2 GRWD1 CEBPZ RARA NR4A1 RBM28 B3GALT4 NFXL1 RHCG BBS9 PAN2 VAV3 NCOA7 GIMAP2 KNDC1 RRS1 INSIG1 HPS3 TRIB3 DLL4 SERPINB2 S100A16 TICAM1 FZD8 JUND NAA15 DUSP10 TMOD2 TRIB1 TPBG FHL3 IL7R CYP24A1 CD55 GALNT12 ANXA10 MT1E TRIM5 CYP4B1 RSRC2 NOP14 ZNF138 ETV5 SLC16A12 TSPAN31 MTMR10 NOP58 CROT ALDH1A1 PTHLH CUL7 NADSYN1 KIF5A SH3TC1 SNORC GAL3ST4 MAP2 ZMYM3 FRMD6 HMMR APOBEC3C MARCHF4 RASSF9 IER5 NFASC BMP4 TRIM2 SLC25A25 MST1 GPT2 TCAF1 CROCC TRAPPC9 POLR1C SPMIP4 DNTTIP2 TNNT3 GJB6 UPP1 ZNF792 SPRY4 NEO1 VWA7 DAG1 HSD17B11 LAMB3 HERPUD1 TSC22D2 CLHC1 CRAT TCTN2 RHBDL1 ADCY6 SMOX SLITRK5 BBS2 GPR157 RASD1 AOC3 AVPI1 KSR2 NGB TWIST2 EIF3CL PSORS1C1 FZD10 FANCL ESM1 IRF8 HOXA4 TP53INP1 SYNJ2 VASP FAM234A TGFB2 GBP2 NFKBIE ARB2A C1RL PAX9 MORN4 PLBD1 NCAPD2 SOX7 CEP162 INSYN1 ACAD10 KNL1 ZNF182 ILDR1 FBXO24 PDCD2L DUSP19 PDE5A RPS27 LRRC45 SEPTIN3 TMEM156 NOP16 EPHA5 PHLDA1 BMP6 ITPRIP CPQ PELI1 EIF6 LRP1 SLC14A1 BCAN SERPINB3 KRABD2 TMEM175 SNX21 DNASE1L2 LTV1 MRC2 PSAT1 SLC1A5 HS3ST3A1 DUSP5 KRT18 PNPT1 HS1BP3 PROSER2 DNAJB13 FEZ1 TTYH1 EGR1 PIGW MFSD2A PRAC2 SLC30A2 ABCA1 LCK MT2A MPP2 ECT2L GLB1L RNF103-CHMP3 CTF1 TSHZ2 RIOK1 ADORA1 PHLDA2 ANKRD36B CHST1 PDGFB DNAAF2 GPR155 LANCL3 MRPS30 FANK1 POU2F3 TNFRSF10A PI3 RUNX1 TBC1D30 CDKN1A C14orf93 LMNTD2 SLC35E3 MYOM2 PRDM12 LTB EPHA2 MC1R ZNF837 FAT3 GPNMB PNPLA5 ESR2 ZNF345 SOWAHC SAMD4A NIPAL1 PRR7 BBC3 IFNGR2 MAP3K8 CHD1 ADORA2B ZNF385C PRTG ZIC2 DCAF11 SGSM1 UNC5CL PTGER4 RELB GPR173 SERPINB9 JUN TMEFF2 SESN3 GNS RASGRF1 RHOU NR4A2 RPS7 CCDC39 RAB32 WDR43 PPRC1 ERMP1 CPAP SCRN3 SOST WNT6 NFATC1 RAB7B CDH6 NEIL3 IFRD2 CSRNP1 ZC3H6 ITGA6 FBXO27 SCARF2 SOD2 FMO5 CYB5R5 SLC38A10 ITGA2B NOLC1 CYP1A2 SDK1 NOP56 ATG101 VWA5A LRRC20 MMP1 ZNF235 SACK1F SPAG5 MAGED1 FOSB AMOT OSGIN1 SPATA13 RND1 FBXW4 CDK5R1 SMAGP IFNGR1 GLDC CAMKV CDC25C SUMF1 ARHGAP25 NOL6 FAS CMKLR2 SLC16A8 DRC11 SOWAHD WNT7A TEX10 FOXD4L1 C16orf95 SPC25 PABIR3 PCDH20 RNPC3 POMT1 ZBTB2 MAGED4 EPM2A PSRC1 FNIP2 SALL2 MYH7B CACNG6 FAM43B IRF2BP2 TTLL1 CACNB1 KIAA1614 ZFP36L1 GPR85 RNF213 RBBP8NL CHORDC1 PCSK4 LRRC8B STX11 AKAP12 GPX2 TMEM8B SLIT1 DZIP3 PHLDB2 MAN2B2 ABCA4 ZNF575 SYT8 MAN2B1 KCNK5 PAQR7 BCL3 ROGDI HOXC8 ZNF365 CLMP DDHD1 NOB1 ADAM8 CACFD1 CLEC3A SAMHD1 EGR3 PLIN4 HFE KCNJ15 IFFO1 SNAI3 PPOX SORCS2 DRAP1 HTRA1 AMY2B ELK3 ACADSB EFHD2 COL6A1 TMCC2 LANCL1 PIM1 PRSS16 EPHA3 PALM NFATC4 SPC24 LYSMD2 PPARGC1A EFCAB7 SERTAD1 MARS2 SQSTM1 MXD1 MYO7A GPR3 GPRIN2 INHBA SLC35B3 UTP4 OGDHL CYP2R1 HSPA1L OTOG KRT6A CCL2 ZFP36L2 SATB2 DRC12 ARHGAP33 TDRP GAREM1 PYROXD2 HES7 UTP25 DDX28 PTP4A2 DCAF4 CREB3L4 MYBBP1A ZNF608 ZIC5 PAX8 LGR6 TBC1D2 IL12A SDE2 PMEPA1 EREG SPRR2A SH2D3A TNFSF15 EN2 GPSM2 THBS1 CEBPB NUFIP1 KBTBD3 LCA5L SERPINE2 CCDC85A TNFSF14 RALGPS1 PUS7 RIMBP3B TUBA8 TMEM171 TARS1 NUDCD1 ANKRD26 CITED2 PINX1 ID2 SLC67A1 HOXB13 ASB2 SHISA2 RPE65 COL5A2 GRIN2C STOX1 PIM3 RAB3A SERTAD2 TPRG1 IL17RE ANKRD24 PIK3CD RLIG1 SH2D5 ZBED8 EMG1 HSF4 TIGAR DDN IL36G ADHFE1 NYAP1 FGF13 DDX55 PXMP4 ZNF777 LAMB2 ZNF275 ACSS2 ATP8B3 TINCR PIGN XBP1 S1PR3 GEMIN5 SOX9 BTG3 LONRF1 CASP6 PHKB TNFRSF10D C21orf58 SLC47A2 MACROH2A2 ZNF846 EDN1 MAP6 KLF11 CCDC80 FADS2 SLC52A1 SC5D MME TOM1 ADAMTS5 SRGAP1 PTP4A1 ADAMTS1 WDR75 TEF CCN2 KRT17 SESN2 CCDC136 MYEF2 TRIM34 TMTC1 NFKB2 S1PR1 B3GNT8 OSGEPL1 NRIP2 RDM1 PRUNE2
Column: pnas.2508297122.sd13.xlsx-DEGs_Tv_vs_Mock-geneID

Genes (1219): GOLGA7B EPHA5 CMYA5 ILDR2 MTHFD1L CYP4F12 NPY4R OTUD7A RDH5 BIRC3 NMI PARP10 LIF ADGRL3 YPEL3 FGFR2 DRAP1 IL11RA MBNL3 ETS1 IFI27 KSR2 LCN2 CD160 TNFRSF9 TRIQK EML5 ALDOA GBP4 ADAMTS5 RIGI MAP2K6 SHISA5 GOLGA8H SAA4 TNFRSF8 ZNF593 CAPN2 INTU PIGN ALPG ZNF235 RAPGEF6 USH1G EDAR EFR3B GPAT2 MT1F RHCG SCART1 SCUBE1 BOLA2 PMEPA1 PRKACB MRPL12 SEMA4G CSF2 IFITM2 RASSF2 HMGA2 IFNGR2 HERC5 MSC CD70 GPNMB ZC2HC1A IFT80 C14orf93 DDX21 UTRN SAMD11 FBXO15 CYP2W1 LRFN1 PNPT1 SERPINB1 GPR85 SP100 IL7R AGO4 GCC2 CNTRL TEKT4 CD83 IL15RA GMPR PHF7 SLC24A1 FAM169A UCP2 CLCC1 ARHGAP11B SERPINB8 AMTN ANKAR ZDHHC1 NPTXR SLC25A28 GP1BA SMARCA2 GRIK5 TBC1D8B CD40 TSHZ2 TRIM22 MFSD2A HS3ST1 LRTOMT MYH10 PPP4R4 NFKBIE ZC3H12A GJB5 GBP2 KLHDC7B KRT6C KAT6B ZNF599 SAT1 HMCN1 PALLD SLC25A22 HSPA12B PPIF MYO15B LMO2 CPAMD8 TTLL7 PLPP4 ASPG SH3TC1 SLC8A1 CPNE8 TMEM265 HFE SERPINB3 RRP12 ACP3 WNT6 MORN3 SDR16C5 ZNF471 NOP56 SYT13 AEN CXCL1 SGK1 LDLRAD2 KIDINS220 CD14 FAM167A ZNF711 RBMS3 DDX10 NIPAL2 CHST11 IFT57 ERCC6L2 ADRB2 DOCK8 TGFA GAS2L3 BIK GLIS3 DENND2B PCDH17 AMIGO2 SERPINB13 TCOF1 ATOH8 ARNT CXCL10 SAA2-SAA4 S100A2 HSD17B2 NEK10 SCARF2 SPRR1A EBNA1BP2 VAV3 APOL6 POF1B PRR5 TRIM9 RRP1 ZNF275 SH2D3A NOP16 SLC28A3 MT1E STAMBP TECPR2 SPEF2 LIPT2 FANK1 PPARGC1A MMS22L CRISPLD1 OAS3 SDF2L1 NR1D1 TRAF1 BHLHE40 MTMR10 MXRA8 HRH1 SETD2 ZAR1 TMEM139 CLIC5 MGLL LTB CTSC GLCCI1 MON2 USP9X WDR31 SNX10 KAT2B ZNF467 FNDC3B NCAM1 RETREG1 IFI44L NT5E KNDC1 STAT5A IL1R2 SCGB2B2 HPCAL1 TNFRSF1B PLAG1 TMTC1 ICAM4 OGDHL IL12A MEIS2 ARHGAP33 PDGFD SYTL2 TSPOAP1 ZNF404 GPT DST EPB41 PRODH HBEGF FOXO6 CXCL8 DYRK1A ZNF852 IGFL1 FGF13 CDC42EP5 WFDC2 CASP8AP2 POU2F3 CPLANE1 DNAAF3 DNAJB13 MAP2 DUOXA2 SFXN4 PABPC4L MMP13 LRP1 PPFIBP2 LMNTD2 PCDHGA7 LRG1 OAS1 RGS20 KRT6A HS3ST3A1 TRIML2 SLC15A3 ALG10B TJP3 NOSTRIN NLGN1 SOD2 CLEC3A SECISBP2L CCDC191 PLAUR POU2AF3 FXN CCL20 SLC30A1 SLC9B2 RPS6KA6 ID2 SCN8A MAFF SLC14A1 USP51 RANBP2 NIFK SLC15A2 DNMT3L ZNF28 HPGD CYP2J2 PES1 TNFRSF12A TBC1D5 PBX1 RNASE4 ID3 CACNA1G ZNF362 IFI6 PSAPL1 GAL3ST4 CFAP45 CEP97 BMF PGLYRP2 SMAD9 SPDYE16 MED12 IL19 HERC6 IL6ST GJB2 PTGES CIT IRF9 SH2D5 PACSIN1 EPSTI1 SLC25A42 RNASE7 EHD4 OAS2 SP140 PLSCR1 RALGPS1 MCOLN3 RASSF4 METTL1 CYP46A1 NTN4 SLC52A1 DYNC1H1 GPX3 PPP1R1C BATF2 SEC31B NCOA2 UCK2 EFCAB12 VANGL2 SMIM14 RASGRP3 BATF3 DNAH1 SYT12 AGR2 CENPF NGF FZD8 TMEM67 KISS1 PAMR1 CXCL5 RBBP8NL ZC3H12B DMD ETV1 RCSD1 TCAF1 CFAP92 CXCL3 THBD SMPD2 PDCD2L BMP4 CCL5 SLC25A27 TNFAIP3 SYT11 PHLDA2 CLSTN2 DAPP1 CDH8 RGS5 MANSC1 IL6 OGFR HP1BP3 IL17D RASGRF1 MYD88 KLHL6 FAM161A TLCD5 IFNGR1 CEACAM1 PAX8 DHX58 ST6GALNAC2 REC8 LXN RGS11 RASA4 SEMA6D BBS9 ACADSB NRROS TMEM168 NEK1 P2RX5 VNN1 NFATC4 ELK3 CDH6 SOCS7 SMTNL1 CDK19 EREG TRIB2 GNL3 EDN1 FHL2 AVIL IRAK1BP1 DAPK1 PLEKHF1 ADD3 PRSS16 SULT1E1 PAN2 MYEF2 IL1B EHHADH CYB5R2 MMP1 PRR5-ARHGAP8 ADAMTS13 GIPR ADAM8 BST2 LTV1 KRABD2 CCL22 TWIST2 AKR1C1 GAL BAIAP3 ITGB6 ODAPH ANG NFKB2 HES7 EN2 IFI35 MAP3K8 PROCR GASK1B KRT15 SLC47A2 SGPP2 WNK1 MYH7B FAM8A1 TGFB3 RIPPLY3 TNFSF14 LY6G6C DCTPP1 ARFGEF2 STOX1 TNFRSF21 LMO7 FAP YPEL2 WIPF3 TMEM181 OLR1 TMT1A GRAMD2A NGEF LAPTM5 SLC30A2 TAS2R5 TAP1 TRIM21 GOLGB1 KRT14 DCST1 SFRP1 SPRY4 PDE9A KRT18 RGS16 ATG2B ADHFE1 ISG15 FBN1 PLCB2 TSPAN10 HOXC8 PCDH18 DNER OAF PAIP2B YPEL1 KLHL24 FIGN SIX1 GSDMC SENP7 LONRF3 KYNU RPS10 LAMC2 EIF2AK2 ETV4 PLEKHH1 VIT BCL2 SLC16A12 TNFAIP2 ICAM1 HSFX1 PRRX2 EPHA3 ISG20 LAD1 TRMT9B EIF5A CMTM1 IFITM10 EMP3 ENOX2 MPPED2 IER3 PLAU MGAT3 FCGBP F2RL1 IL32 NAV3 GNG7 RAD9B ACY3 TTC33 P2RY11 FEZ1 ZNF345 TNF SUSD2 STAMBPL1 SPHK1 RAB26 ZNF518A NYNRIN AASS OSMR EFHD2 SERPINE1 PKD1L2 SATB2 PTX3 IMMP1L NOP2 WT1 GFPT2 MAP3K12 YPEL4 MINDY1 GPSM2 DOK1 RHOF ARMC2 TINCR NME1 SLC16A8 ADORA2A EBI3 MXRA5 XDH PLEKHA4 FBXO6 C20orf96 TNKS CTU1 AMOT SLC2A6 CXorf49B ITGA7 CDC42EP2 MYCN MAB21L1 FBXL2 DUSP6 FAM171B CYRIA S100A9 G0S2 SLC5A1 APOBEC3A RTP4 NOTCH3 ZNF117 ARHGDIG C3 FAM174C ETV6 LETM2 NMRK1 TAS2R4 NEURL3 NEBL SBF2 YRDC RHOU ZFP30 PSMB10 SLITRK5 PARP14 VEGFC BCAN IRAK4 SYT15 IKBKE KCNQ4 USP49 PDGFB MX2 CCDC146 MLKL MT2A ACTBL2 CAMKV STOX2 RBM43 EXOC3L1 RPL22L1 SLC12A6 EEIG2 IL7 COL4A5 MAP1A OTOG TRAF3 SYT8 IPCEF1 GJB4 CMKLR2 RASSF9 MMP9 BRIP1 MAB21L4 CYP27B1 POLR1G LYN ATP8A1 GBP3 TMEM255A FOXO4 B3GALT4 PTPDC1 CDC42EP1 SFN TTLL1 SP110 NAP1L3 SEMA3D CHD6 TMEFF1 CDH10 PDCD1LG2 N4BP2L1 NTMT1 MT1M PIGZ SPTLC3 NQO1 IL36G PLK3 RARS2 CIITA UFSP1 DNASE1L2 LMTK1 FOSL1 GNG4 VTCN1 CXCL11 UPP1 KCP PELI2 IL4R CALCOCO1 RHOBTB3 EPGN TRIM2 IRAK2 ROCK2 PTGES2 C1orf122 CXCL6 FMO5 NINJ1 P2RX6 GGT6 PHF11 FOXN1 ZNF25 S100A8 LCE3D SERPINB4 TBC1D2 PPFIA4 BID PAPPA MN1 SPRR2A MYBBP1A PML ZNF442 DNPEP PITPNM3 GFRA1 CENPI LMBRD2 ZFP14 BCL3 CEBPB ZDHHC11B SPRR2D CRPPA PHACTR3 PALM2AKAP2 REST SERPINB2 DCST2 TRIM45 GPR3 KCNMA1 NFKBIA SPTSSB ATAD3B PCDH10 EFCAB6 LBX2 MAP2K3 IL1RN DUSP7 COL5A3 TFPI2 INPP4A SHISAL1 ATG9B RBKS CYP24A1 NOL6 PLAAT2 DIXDC1 FAM20C FGD2 ATXN7 IFIT3 ADCY5 CD34 CFB ZC3H6 DNAJB4 PLCD1 ROBO4 MXD3 SLC52A3 LRRC37A3 SOX9 LRRC59 PNO1 VGF CMTM7 ZNF329 STAT1 GPC2 TUBB2B TGM2 RPF2 AP3D1 TP53INP1 NOPCHAP1 PGM5 CIMIP2C CIART BAZ2B PIK3CD PITPNC1 SLCO2A1 IFI16 CCL2 AIMP2 CEBPD HSPE1 ZNF606 CEP44 CASP4 F12 TPRA1 ECT2L SDC4 ZBED2 ZSCAN31 DUSP4 FAM228B MRTO4 RELB CITED4 GBP1 ZSCAN23 GTPBP4 TRIM66 TRPV1 MST1 FABP5 HEPHL1 AREG KCNK15 LAMA3 FST ETV7 AKAP6 HMGA1 EIF6 RRP9 OASL JCAD SYNE1 H2AC6 TMEM171 IL4I1 SHISA2 NIPAL4 TMEM143 TBC1D30 HDAC9 PTP4A2 CACNG4 TMEM107 SPATA7 CISD3 RAB9B LDHA ALDH3B1 PINX1 PLD6 IFITM1 KIAA1755 STAG3 CCDC71L SYTL5 MYC PPT1 GLIPR1 PARP11 PRDM12 IFRD2 HSH2D IER5L SRM FBN3 SEMA5A CBX7 NAP1L2 NAMPT PLIN4 PAK1IP1 MTHFR CROT TLCD4-RWDD3 PRKAR2B PCLO CSF3 EFCAB7 FZD9 TNFSF18 FSIP2 PTGFR SERPINB10 KIF16B RETSAT TMEM175 F3 PTPRE ATOSA MVP DZIP3 MAPK15 TMEM108 HOGA1 PRUNE2 MMP7 LGR6 MANEA SLC16A5 MMP16 UNC13A PBLD MDFI BYSL P2RX2 P2RY6 GSTM2 CYP2D6 PI3 RPGR PCMTD2 NKD2 ZNF10 H2AC11 TNFSF10 CEP126 CCDC136 MX1 ATP6V1B1 CLDN11 NCF2 CSF1 H3C6 PTPRZ1 LRRC7 ATM ZNF660 IL20 LPAR1 LAP3 MEGF6 RPP40 SKIC3 DUOX2 DPF3 TPRG1 NSUN7 CCDC121 ID4 DRAM1 LDHD PLXNA4 IFIT5 TNFSF15 C20orf144 SCO2 EID3 PRKG2 PUM3 VEGFA PHLDA1 FJX1 THSD7B ADAD2 FREM2 ILDR1 C3orf18 NOXA1 H6PD FBXO24 NOG STON1 PLIN5 SAA1 PLEK2 MT1X SBSN SHFL NIP7 IL1A CD47 SOWAHC ZNF862 IRF1 SAMD9L CYBRD1 CDK5R2 PHYHIP GALNT12 ACER2 KMO MMP23B ULBP1 ORAI3 TRIM25 STEAP1 PARP12 EIF2AK3 INHBA NUDCD1 TMEM8B KATNAL1 ASIC3 FKBP4 KLHL3 NFE2L3 ECE2 SEMA7A C21orf58 SOST TNFRSF13C PKIA PBXIP1 CCDC30 TRMT61A KIAA1549L KISS1R GABRA3 PAQR8 FAXDC2 BCAR3 GALNT5 CPAP KANK4 CTPS1 CXCL2 KIF5A CMPK2 TLCD2 SOCS3 USP18 COL4A4 IFI44 CDHR5 CCNG2 ANK3 PTRH2 MTR DHTKD1 CTSS ATP8B3 IFIT1 NPR1 KCNJ15 SENP8 CAPN5 TENM2 ZNF608 TMEFF2 PHGDH DNAJC22 PPM1E S100A7 BLTP1 LYSMD2 MED13L PCDH20 SLX9 ZNF630 SERPINE2 CCDC86 ASB2 WWC1 PRTG MTUS2 SLCO4A1 SACK1F BRCA2 EFNB1 BRIX1 TNFRSF10A NDUFAF4 KLRD1 ANKRD35 TRIM47 PIM3 FGD3 MYO9A SMOX HAS3 SHROOM4 LRRC24 NXT1 PPAN SAMD14 MADCAM1 UBE2L6 RSAD2 TCP11L2 ACACB MAOA CCDC85B PVR WNT7A SCG5 GNA15 SALL2 XAF1 PARP9 LY6K PTHLH ZBED6 PDZK1IP1 PIK3C2B TSNAXIP1 TRIM14 COL5A2 ICAM2 STOML1 SAA2 DTX3L TNIP1 BCAR1 EEF2KMT SLC27A4 ATP2A3 KRT6B C1QTNF1 PLEKHH2 GEN1 RGL3 MYO1G LRCH2 CCND1 UNC5CL IGFBP1 CYP4F3 PPM1H FAM227A RRS1 NOS2 C11orf52 TYMP GJB3 NKX1-2 ZNF750 NNMT H4C12 EPOP LGALS9 PGM2L1 RELN DDX60L HELZ2 ALDH1A1 BCL2A1 CDKN2C AMN SQOR IRF7 PLAT WDR74 CLHC1 SLPI RASSF10 STC2 ZNF76 ACCS APBA1 FILIP1L EVC PRRT1 CD36 KLF16 TOMM40 PLSCR4 TNNT3 NLRC5 LCA5 SMAGP ANKRD20A1 ARMCX4 SYNJ2 COXFA4L3 TMEM156 SERPINA1 PRICKLE1 OGFRL1 SESN3 TBX19 SCEL SACK1E ELAPOR2 EXOSC4 PNP ACSL5 DEPDC4 ZNF571 GATM TMOD2 ALDH6A1 SPRR1B CAVIN4 NPHP3 CLYBL TLDC2 GRPEL1 MLXIPL CRAT ZIC5 CHAD LYAR SPMAP2 KIAA0319 IFITM3 C1S INSYN1 CDC25C PSME2 PID1 DKC1 KIFC3 SERPINA3 CYB5D2 MAML3 CYP27A1 CBLN2 PSMB9 TRIB1 DQX1 CCDC85A C14orf132 TDRD7 COTL1 CPNE5 ADM
Column: pnas.2508297122.sd15.xlsx-DEGs_Mh_vs_Mock-geneID

Paper: PMC12232435
